Gene lists read by software from the paper's tables and supplementary files (Rummagene). Names were converted to human gene symbols, whatever the organism studied; row order is not kept.

Genes (1509): AAAS AARS1 ABCA3 ABCA8 ABCB10 ABCB6 ABCC4 ABCC5 ABCE1 ABCF2 ABL1 ABRAXAS1 ACACA ACADM ACAT1 ACAT2 ACLY ACO1 ACOT13 ACSM3 ACSS2 ACTL6A ACVR2B ACY1 ADAMTS14 ADAMTS3 ADAMTSL4 ADAT2 ADD2 ADGRB3 ADGRD1 ADGRV1 AFG1L AFG2A AFMID AGMO AGPAT1 AGPAT5 AHCY AHSA1 AHSP AIFM1 AIG1 AIMP2 AK2 AKIP1 AKR1A1 AKR1C2 ALAS2 ALDH18A1 ALDH1A2 ALDH1B1 ALDH1L2 ALDH5A1 ALDOC ALG3 ALG8 ALKBH2 AMOTL1 ANAPC1 ANAPC7 ANGPT1 ANK1 ANKMY2 ANKS6 ANLN ANO10 ANP32B AP1S1 APOBEC3B APOC1 APOO APOOL ARG2 ARHGAP11A ARHGAP11B ARHGAP18 ARHGAP28 ARHGAP6 ARHGEF12 ARL15 ARMC6 ARRDC4 ARV1 ARVCF ASAH2B ASF1B ASH2L ASNS ASPM ATAD5 ATG10 ATG4C ATIC ATP1B2 ATP5MK ATP5PF ATP6V0A1 ATP7B ATPSCKMT AUNIP AURKA AURKB B4GALT2 BAG2 BAMBI BBS10 BBS4 BBS5 BCAT1 BCAT2 BCL2L1 BCL2L12 BCL2L13 BCS1L BEND7 BET1 BEX4 BIRC5 BIVM BLM BLMH BLTP3A BLVRB BMP2K BNIP3 BOLA3 BOP1 BPNT1 BRCA1 BRCA2 BRD8 BRI3BP BRIP1 BST2 BUB1 BUB1B BYSL BZW2 C11orf24 C18orf54 C1QBP C5orf34 CA1 CA8 CACYBP CAD CALB1 CALU CARM1 CASP6 CAV2 CAVIN1 CBR4 CBS CBX5 CCDC136 CCDC138 CCDC15 CCDC34 CCDC86 CCNA2 CCNB1 CCNB2 CCNE1 CCNE2 CCNF CCT2 CCT3 CCT4 CCT5 CCT6A CCT7 CCT8 CD151 CD59 CDC20 CDC23 CDC25A CDC25C CDC42BPA CDC45 CDC6 CDC7 CDCA2 CDCA3 CDCA5 CDCA7 CDCA8 CDCP1 CDIN1 CDK2 CDK4 CDK5 CDK6 CDKN2C CDKN3 CDT1 CELSR2 CENPA CENPE CENPF CENPH CENPI CENPK CENPL CENPN CENPO CENPQ CENPU CENPV CENPW CEP152 CEP20 CEP44 CEP55 CEP72 CEP76 CEP85 CETN3 CFAP161 CFAP251 CFAP298 CFAP95 CFH CFHR1 CHAC1 CHAF1A CHAF1B CHCHD1 CHCHD2 CHCHD3 CHEK1 CHEK2 CHID1 CHML CHMP1B CHRNA5 CHST10 CIP2A CISD1 CIT CKAP2 CKAP2L CKAP5 CKB CKS2 CLCC1 CLCN3 CLDN12 CLIC2 CLIC4 CLSPN CLTCL1 CMAS CMBL CMSS1 CMTM4 CNKSR3 CNOT10 COA1 COA6 COA7 COCH COL6A5 COLGALT2 COMT COPB2 COPZ1 COQ3 COQ9 CORO2A CPAP CPEB1 CPED1 CPOX CPS1 CPSF3 CPSF4 CR1L CRKL CRLS1 CRYZ CSAG1 CSE1L CSPP1 CSTF3 CTCFL CTH CTNNAL1 CTNND1 CTPS1 CTPS2 CTSL CTTN CXCL11 CYC1 CYP51A1 CYREN DAB2 DARS2 DBF4B DCAF4L2 DCAF7 DCBLD2 DCHS2 DCLRE1A DCLRE1B DCPH1 DCTPP1 DCUN1D5 DDIAS DDIT4 DDX1 DDX10 DDX53 DEPDC1 DEPDC1B DEPDC4 DEUP1 DFFA DGCR8 DHCR24 DHCR7 DHFR DHODH DHRS11 DIAPH3 DIMT1 DIXDC1 DKC1 DLAT DLGAP5 DLK1 DMC1 DNA2 DNAAF10 DNAH8 DNAJA3 DNAJB4 DNAJC11 DNAJC12 DNAJC19 DNAJC9 DNMT1 DNMT3B DNPH1 DOLPP1 DONSON DPAGT1 DPH2 DPH5 DPH6 DPY19L4 DRC8 DROSHA DSCC1 DSG2 DSN1 DTD2 DTL DUSP19 DUT DYNC2I1 DYNLL1 E2F7 E2F8 EBNA1BP2 EBP ECHS1 ECI1 ECI2 ECT2 EEF1A2 EEF1E1 EEF2K EFCAB10 EGLN3 EHHADH EI24 EIF2B3 EIF2S2 EIF3B EIF3I EIF4EBP1 EIF5B ELAPOR2 ELOVL6 ELP4 ELP6 EMC1 EME1 ENO1 ENOX2 ENPP3 ENTR1 EPB41L2 EPCAM EPHB4 EPHX2 EPRS1 ERAL1 ERCC2 ERCC6L ERI1 ERI2 ERMAP ESCO2 ESD ESPL1 ESRRB ETFA ETV1 ETV4 ETV5 EXO1 EXOSC5 EXPH5 EXTL2 EZH2 FADS1 FADS2 FADS3 FAF1 FAH FAM184A FAM20B FAM216A FANCA FANCB FANCD2 FANCE FANCI FANCL FARSA FARSB FASN FASTKD1 FAT1 FAXDC2 FBXL13 FBXO22 FBXO45 FBXO5 FDFT1 FDPS FECH FEN1 FH FIGNL1 FIRRM FKBP14 FKBP4 FLNC FNBP1L FOXM1 FOXRED1 FOXRED2 FRRS1 FSCN1 FUCA2 FZD5 GABRE GABRG1 GABRG3 GADD45A GAL GALE GALK2 GALNT12 GALNT2 GALNT5 GALNT7 GART GATA1 GATA2 GATB GATD1 GBGT1 GCLM GCN1 GDA GDF15 GDPD1 GEMIN5 GEN1 GET1 GFUS GGCT GGH GINS1 GINS2 GINS3 GINS4 GLB1L2 GLO1 GMNN GMPPA GMPR GMPS GNG12 GNL2 GNPAT GNPNAT1 GOLIM4 GOLPH3L GOT1 GOT2 GP1BB GPI GPN3 GPR63 GPSM2 GPT2 GRB10 GSS GSTCD GSTP1 GTF2H1 GTF2H3 GTF2IRD1 GTSF1 GULP1 GYPA GYPB GYPE H1-2 H1-5 H1-6 H2AC12 H2AC21 H2AC25 H2BC1 H2BC11 H2BC12 H2BC13 H2BC17 HACD3 HADH HASPIN HAT1 HBE1 HBZ HDAC2 HDDC2 HDGFL3 HDHD2 HEATR1 HELLS HEMGN HEMK2 HEPACAM2 HEPH HERC2 HES1 HFM1 HIC2 HIGD1A HIKESHI HILPDA HJURP HK1 HLTF HMBS HMGCR HMGCS1 HMGN5 HMMR HNRNPAB HOMER1 HOXB2 HOXB3 HOXB4 HOXB6 HOXB9 HPF1 HPRT1 HS2ST1 HSD17B10 HSD17B4 HSDL1 HSP90AB1 HSPA4 HSPA4L HSPB1 HSPB3 HSPD1 HSPE1 HSPG2 HTR1F HYOU1 IARS1 IARS2 ICA1 ICAM4 ICE2 IDH1 IFT56 IFT81 IGF2BP1 IGF2BP2 IGF2BP3 IGSF3 IL23R IMMP1L IMMP2L IMPDH2 INCENP INTS13 INTS7 INTS9 IPO11 IPO13 IPO5 IPO7 IQGAP3 ISYNA1 ITGB3BP JRKL JUP KAT2A KCNH2 KCNIP2 KCNK1 KCNK5 KCNMB3 KCNT2 KCTD3 KDELR2 KDELR3 KDM1A KEL KIAA1586 KIF11 KIF14 KIF15 KIF18A KIF18B KIF20A KIF23 KIF24 KIF2C KIF4A KIF5A KIFBP KIFC1 KLHDC10 KLHDC3 KMT5A KNL1 KNOP1 KNSTRN KNTC1 KRT10 KRT8 LAMB1 LAPTM4B LARP1B LARP4 LARS1 LARS2 LAS1L LCA5 LDAH LDHA LDLR LGR4 LIAS LIFR LIN28B LIN9 LMAN1 LMAN2L LMBRD2 LMLN LMNB1 LMNB2 LNPK LONP1 LONRF2 LRCH2 LRIF1 LRP12 LRP5 LRP6 LRP8 LRPPRC LRRC59 LRRCC1 LSM2 LSM3 LSM4 LSM5 LSS LTBP1 LYPLA1 LYPLAL1 LYRM4 LYRM7 MACC1 MAD2L1 MAD2L2 MAGEA12 MAGEB2 MAGEC1 MAGEC2 MAGI1 MANEA MAP1A MAP1B MAP3K20 MAPDA MAPRE3 MBOAT2 MBTPS2 MCFD2 MCM10 MCM2 MCM3 MCM4 MCM5 MCM6 MCM7 MCM8 MCTS1 MCUR1 MDC1 MDH1 MDH2 ME1 MECOM MECR MED20 MED24 MED8 MEIOB MEIS1 MEIS2 MELK METAP1D METTL13 METTL15 METTL2A METTL2B METTL5 MFGE8 MGME1 MGST1 MGST2 MICOS10 MINPP1 MIPOL1 MIS18A MIX23 MKI67 MKKS MKS1 MLEC MLF1 MLH1 MMADHC MMS22L MMUT MND1 MNS1 MOB1B MOB3B MOCOS MORN4 MPDZ MPHOSPH6 MPP1 MPZL1 MRAP2 MRPL14 MRPL15 MRPL16 MRPL18 MRPL2 MRPL24 MRPL28 MRPL30 MRPL35 MRPL37 MRPL40 MRPL45 MRPL48 MRPL51 MRPL58 MRPS10 MRPS16 MRPS18B MRPS23 MRPS25 MRPS27 MRPS30 MRPS33 MRPS35 MRS2 MRTO4 MS4A3 MSH2 MSH6 MSMO1 MTBP MTCH2 MTERF2 MTFR1 MTFR2 MTHFD1 MTHFD1L MTHFD2 MTHFR MTIF2 MTSS2 MTX2 MUC15 MYB MYBL2 MYEOV MYH10 MYL4 MYO19 MYO1D NAA10 NAA11 NABP2 NAE1 NANS NAPEPLD NARF NARS2 NASP NAT10 NAXE NCAM2 NCAPD2 NCAPD3 NCAPG NCAPG2 NCAPH NCKAP1 NCS1 NDC1 NDC80 NDFIP2 NDUFA8 NDUFAB1 NDUFAF1 NDUFAF4 NDUFB5 NDUFB9 NDUFC2 NDUFS6 NDUFV1 NDUFV3 NEBL NEDD4 NEDD4L NEFH NEIL3 NEK2 NEMP1 NET1 NETO2 NFE2 NFIB NGLY1 NHLRC2 NHP2 NIPSNAP3A NIPSNAP3B NLN NLRP2 NMU NOB1 NOC2L NOC3L NOLC1 NOP16 NOPCHAP1 NOSTRIN NQO1 NQO2 NR2F2 NR6A1 NSD2 NSDHL NSL1 NSUN4 NT5DC2 NT5DC3 NTPCR NUDC NUDCD1 NUDT12 NUDT13 NUDT5 NUDT6 NUF2 NUP107 NUP155 NUP160 NUP188 NUP205 NUP214 NUP35 NUP37 NUP43 NUP62CL NUSAP1 OAT OCRL OGFOD1 OIP5 OLA1 OR10D3 OR2AT4 OR2B6 OR2D2 OR51B2 OR51B4 OR51B5 OR51I1 ORC1 ORC3 ORC5 ORC6 OSBP2 OSBPL6 OSTC P2RY1 P4HA1 P4HA2 PA2G4 PAAF1 PAGE2B PAGE5 PAICS PAK1IP1 PARK7 PARP1 PARP2 PARPBP PASD1 PAXIP1 PBK PCBD1 PCCB PCDH9 PCGF6 PCMT1 PCNA PCTP PCYT2 PDAP1 PDCD11 PDCD2L PDCD5 PDE11A PDE4DIP PDHA1 PDIA4 PDIA5 PDIA6 PDIK1L PDLIM1 PDLIM5 PFAS PFDN6 PFKFB4 PFKM PFKP PGBD2 PGM2 PGM3 PHB1 PHF19 PHF6 PHGDH PHKA1 PIGF PIGU PIGW PIM1 PIP5K1B PKLR PKMYT1 PKN3 PKP4 PLA2G12A PLCD1 PLCXD1 PLD1 PLK1 PLK4 PLOD1 PLOD2 PLOD3 PLS1 PLTP PMP22 PNPLA4 PNPO PNPT1 POC1A POFUT1 POGLUT2 POGLUT3 POLA1 POLA2 POLD1 POLD2 POLE POLE2 POLH POLQ POLR1A POLR1B POLR1C POLR1E POLR2D POLR2H POLR3B POLR3G POP1 POT1 PPA1 PPAT PPDPFL PPIC PPID PPIH PPIL1 PPIL2 PPME1 PPP5C PRAME PRC1 PRDX1 PRDX3 PRDX4 PRDX6 PRELID2 PREPL PRIM1 PRIM2 PRIMPOL PRKAR2B PRKDC PRMT1 PRMT3 PRMT5 PROS1 PRPS2 PRR11 PSAT1 PSMA5 PSMB2 PSMB5 PSMC2 PSMC3 PSMC3IP PSMD1 PSMD10 PSMD14 PSMD3 PSMD5 PSMG1 PSPH PSRC1 PTCD2 PTGFRN PTGR2 PTK2 PTMS PTPRB PTPRH PTRH2 PTTG1 PUS10 PUS3 PUS7 PYCR1 QNG1 QPRT QSER1 RAB13 RAB23 RACGAP1 RAD1 RAD18 RAD50 RAD51 RAD51AP1 RAD51C RAD54L RAI14 RAN RANBP1 RAP1GAP RAVER2 RBBP8 RBFOX2 RBM12B RBM28 RCCD1 RCL1 RDH10 RDX REDIC1 REEP6 RELN REPIN1 RER1 REXO2 RFC2 RFC3 RFC4 RFC5 RFESD RFPL4B RHAG RHOBTB3 RIDA RIMOC1 RIPOR3 RMI1 RMND1 RNASEH2A RNF14 RNF182 RNF217 ROR2 RPF2 RPL39L RPL7L1 RPP40 RPS24 RPUSD3 RRM1 RRM2 RTN4IP1 RUMY1 RUVBL1 RUVBL2 RWDD2B SACK1A SAE1 SAGE1 SALL2 SASS6 SATB2 SCAI SCAND3 SCARB1 SCCPDH SCD SCG3 SCIN SCML2 SCN9A SDC3 SDF2L1 SEC13 SEH1L SELENBP1 SEPTIN11 SEPTIN8 SERPINF1 SERPINH1 SERPINI1 SESN2 SF3B3 SFXN1 SFXN4 SGMS1 SGO1 SGO2 SH3GL3 SHCBP1 SHMT2 SHTN1 SKA1 SKA2 SKA3 SKIC8 SKP2 SLC13A3 SLC16A1 SLC18B1 SLC19A2 SLC1A4 SLC1A5 SLC22A5 SLC25A1 SLC25A10 SLC25A13 SLC25A15 SLC25A17 SLC25A21 SLC25A23 SLC25A39 SLC25A4 SLC25A5 SLC27A2 SLC29A1 SLC29A2 SLC30A10 SLC30A5 SLC30A6 SLC31A1 SLC35B4 SLC35D4 SLC35F2 SLC37A4 SLC38A5 SLC39A14 SLC39A3 SLC39A7 SLC43A1 SLC43A3 SLC4A2 SLC50A1 SLC6A9 SLC7A11 SLC7A5 SLFN14 SLIRP SLIT2 SMARCA4 SMARCAL1 SMC1A SMC2 SMC4 SMC6 SMIM8 SMYD3 SNRNP25 SNRNP40 SNRPA SNRPC SNRPD1 SNRPF SNRPG SNX33 SOCS2 SOD1 SOHLH2 SORD SORT1 SOSTDC1 SOX6 SPAG5 SPATC1L SPATS2 SPC24 SPC25 SPDL1 SPIN4 SPRED1 SPRED2 SPRY4 SPTA1 SPTB SPTBN2 SQLE SRD5A3 SRM SSB SSBP1 SSRP1 SSX1 SSX2IP SSX3 ST6GALNAC1 STAR STC2 STIL STIP1 STMN1 STOML2 STON2 STRBP STRIP2 STT3A STXBP1 STXBP4 STXBP5 STYXL1 SUOX SUV39H1 SUV39H2 SYCP2L SYDE2 TAF4B TAF9 TAL1 TARS1 TAS2R3 TAS2R4 TAS2R5 TBCE TBL3 TBX18 TCAF1 TCEAL9 TCF19 TDRKH TEAD1 TET1 TEX15 TFAM TFB1M TFPI TFR2 TFRC TGM2 THG1L THNSL1 THOP1 TICRR TIMELESS TIMM13 TIMM21 TIMM44 TIMM50 TIMM8A TIMMDC1 TJP1 TK1 TLCD1 TLCD3A TLCD4 TM4SF19 TMA16 TMEM106C TMEM116 TMEM120B TMEM144 TMEM147 TMEM14B TMEM14C TMEM161A TMEM209 TMEM38B TMEM63B TMEM68 TMEM69 TMEM74B TMEM97 TMEM98 TMOD1 TMUB1 TNNI3 TNNT1 TOM1L1 TOMM34 TOP1MT TOP2A TOP3B TPD52L1 TPGS2 TPI1 TPTE TPTE2 TPX2 TRAIP TRAP1 TRIB3 TRIM24 TRIM27 TRIM28 TRIM59 TRIP10 TRIP13 TRIT1 TRMT1L TRMT5 TROAP TRUB2 TSEN15 TSLIG3A TSPAN13 TTC27 TTC7B TTF2 TTI1 TTK TTLL12 TUBA1C TUBB TUBE1 TUBG1 TUBGCP4 TUFM TUSC3 TWSG1 TXN TYMS TYRO3 TYW3 UAP1 UBAC1 UBE2L3 UBE2S UBE2T UBL4A UBXN8 UCHL5 UCK2 UGDH UGGT2 UGT8 UHRF1 ULBP1 UNC13B UNG UQCC2 UQCRC1 URB1 UROD UROS USO1 USP54 USP6NL UTP11 UTP20 UTP4 UTP6 VARS1 VAT1 VBP1 VEGFA VKORC1L1 VPS25 VPS72 VRK1 VWDE WASF1 WDCP WDHD1 WDR12 WDR18 WDR3 WDR4 WDR5 WDR76 WDR77 WEE1 WRN WT1 WWC2 XK XKR3 XPO1 XPO5 XPOT XRCC2 XRCC4 XTBD1 XYLB YAE1 YARS1 YDJC YES1 YIF1A YIF1B YWHAE YWHAG ZC3HC1 ZDHHC9 ZFP62 ZFPM2 ZFYVE9 ZGRF1 ZKSCAN3 ZMYM3 ZMYM4 ZMYND8 ZNF138 ZNF175 ZNF215 ZNF239 ZNF260 ZNF280A ZNF280B ZNF283 ZNF30 ZNF311 ZNF320 ZNF347 ZNF367 ZNF473 ZNF485 ZNF501 ZNF512 ZNF616 ZNF670 ZNF691 ZNF692 ZNF695 ZNF706 ZNF717 ZNF850 ZRANB3 ZWILCH ZWINT ZYG11A
Column: 1471-2164-11-288-S10.XLS-Upregulated_K562-Gene_Symbol
Caption: 1497 genes were up regulated and 1213 genes were found as downregulated (Additional file **10**)  Additional file 10The normalized expression data along with a list of differentially regulated genes (> 1.5 fold) obtained using Ocimum microarray platform for K562 and HL60  Click here for file

Genes (1371): AAK1 ABAT ABCA1 ABCA5 ABCD2 ABI3 ABLIM1 ABR ABTB1 ABTB3 ACAA1 ACP3 ACSL1 ACSL5 ACSS1 ADA2 ADAM19 ADAM28 ADAM8 ADAP1 ADAP2 ADCY9 ADGRE1 ADGRE2 ADGRE3 ADGRG1 ADGRG3 ADHFE1 ADM ADORA2A AFF3 AGTPBP1 AHNAK AHR AIF1 AIM2 AKAP13 AKNA AKR1B1 AKT3 AKTIP ALCAM ALDH3A2 ALOX5 ALOX5AP ALPK1 ALPL AMPD2 AMY2B ANKDD1A ANKRD12 ANKRD13D ANKRD44 ANPEP ANXA6 AOAH APBB1IP APMAP APOBEC3A APOBEC3G APOBR APOL3 APOL6 APP APPL1 AQP9 ARAP1 ARAP2 ARB2A ARHGAP10 ARHGAP15 ARHGAP25 ARHGAP26 ARHGAP27 ARHGAP30 ARHGAP31 ARHGAP32 ARHGAP4 ARHGAP45 ARHGAP9 ARHGDIB ARHGEF1 ARHGEF3 ARHGEF6 ARHGEF9 ARID4A ARID5A ARID5B ARL4C ARL6IP5 ARL8A ARMH3 ARPC2 ARRB2 ATF4 ATF7IP ATG14 ATG16L1 ATG16L2 ATG2A ATOSA ATOSB ATP10D ATP2B1 ATP8A1 ATP8B4 ATXN1 ATXN7 ATXN7L1 AUTS2 B2M B4GALT1 BACH2 BANK1 BASP1 BAZ2B BBS9 BBX BCL11A BCL11B BCL2 BCL2A1 BCL6 BCL9L BIN1 BIN2 BIRC3 BLK BLTP1 BMAL1 BOD1L1 BPI BRD1 BRD10 BST1 BTBD9 BTG1 BTG2 BTLA BTN3A1 BTN3A2 BTN3A3 C1orf162 C1orf21 C3AR1 C5AR1 C5AR2 C9orf72 CA2 CA5B CACNA2D2 CALCOCO1 CAMK1D CAMK2D CAMK4 CARD11 CARD16 CARD19 CARD8 CASD1 CASK CASP1 CASP4 CASP8 CBLB CCDC146 CCDC186 CCDC69 CCDC88C CCIN CCL28 CCL3 CCL5 CCNG2 CCNL1 CCR1 CCR4 CCR6 CCR7 CCSER2 CD101 CD14 CD163 CD180 CD1C CD1D CD2 CD200R1 CD22 CD226 CD244 CD247 CD27 CD274 CD28 CD300A CD300E CD300LB CD300LF CD302 CD36 CD37 CD38 CD3D CD3E CD3G CD4 CD40LG CD44 CD47 CD48 CD5 CD52 CD53 CD6 CD74 CD79A CD82 CD83 CD84 CD86 CD8A CD8B CD9 CD93 CD96 CD99 CDA CDC42EP3 CDC42SE2 CDK14 CDK17 CDKL5 CDKN1B CDS2 CEACAM1 CEBPB CEBPD CELF2 CEMIP2 CEP85L CERK CFLAR CFP CGAS CHD2 CHI3L1 CHMP1B CHMP2B CHN2 CHST15 CIDEB CLC CLEC2B CLEC2D CLEC4A CLEC4D CLEC4E CLEC7A CLIP4 CLK4 CLMN CLU CMTM6 CMTM7 CNOT6L CNR2 CNTLN COBLL1 CORO1A CPEB2 CPM CPQ CPVL CR1 CREBBP CREBRF CRIM1 CRISPLD2 CRTAM CRTC2 CRYBG3 CSF1R CSF2RA CSF2RB CSF3R CSGALNACT1 CSGALNACT2 CSRNP1 CST7 CSTA CTC1 CTLA4 CTSK CTSO CTSS CTSW CX3CR1 CXCL1 CXCL16 CXCL2 CXCL8 CXCR2 CXCR4 CXCR5 CYBB CYFIP2 CYLD CYP1B1 CYP27A1 CYP4F3 CYRIA CYSLTR1 CYSLTR2 CYTH1 CYTH4 CYTIP DAPP1 DDX5 DDX60 DDX60L DENND11 DENND1C DENND2D DENND3 DENND4A DENND6A DGAT2 DGKA DGKD DHRS7 DIAPH2 DICER1 DNAH1 DNAJC15 DOCK10 DOCK2 DOCK5 DOCK8 DOK2 DOP1A DOP1B DPEP2 DPP4 DPYD DPYSL2 DSE DTNB DTX3L DTX4 DUSP1 DUSP2 DUSP5 DUSP6 DYNLT3 DYSF EBF1 EEF1A1 EEIG1 EEPD1 EFHD2 EGR2 EGR3 EIF1AY EIF4A2 EIF4E3 ELF1 ELK3 ELMO1 ELMO2 EMB EMILIN2 EML4 ENC1 ENKUR ENPP4 ENTPD1 EP300 EPB41L3 EPC1 EPHA4 EPSTI1 ERAP2 ERCC5 ERMN ERN1 ERP27 ETS1 ETV6 EVI2B EVL F13A1 F5 FAAH2 FAM107B FAM111B FAM133B FAM13B FAM169A FAM53B FAS FBP1 FBXL3 FBXL5 FBXO32 FBXO33 FBXW7 FCAR FCER1A FCER1G FCGR3A FCMR FCN1 FCRL1 FCRL3 FCRL6 FFAR2 FGD3 FGD4 FGFBP2 FGL2 FGR FHIP1A FHIP2A FHL1 FLT3 FMN1 FMNL1 FNBP1 FOCAD FOS FOSB FOSL2 FOXN3 FOXP1 FPR1 FPR2 FRAT1 FRMD4B FRY FYB1 FYN FZD3 G0S2 GABARAPL1 GADD45B GALNT3 GAPT GAS7 GASK1B GATA3 GBP2 GBP3 GBP4 GBP5 GCA GCM1 GCNT4 GIMAP1 GIMAP2 GIMAP4 GIMAP5 GIMAP6 GIMAP7 GIMAP8 GIT2 GLIPR1 GLIPR2 GLRX GLT1D1 GLTP GMFG GMIP GNA13 GNA15 GNAI2 GNB5 GNG11 GNG2 GNLY GOLM1 GPR132 GPR137B GPR141 GPR15 GPR155 GPR171 GPR174 GPR18 GPR183 GPR65 GPR84 GPRASP1 GPRIN3 GPX7 GRAMD1B GRAMD1C GRAP GRK3 GRK5 GSAP GZMA GZMB GZMH GZMK H2BC14 HABP4 HACD2 HACD4 HAL HAVCR2 HBB HBEGF HCAR2 HCAR3 HCK HCLS1 HCST HDC HECA HEG1 HENMT1 HERC3 HERC5 HERC6 HERPUD2 HGSNAT HHAT HIF1A HIPK3 HIVEP2 HK3 HLA-DMA HLA-DMB HLA-DPA1 HLA-DPB1 HLA-DQA1 HLA-DRA HLA-E HLA-F HMOX1 HOOK1 HRH2 HSH2D HSPBAP1 HVCN1 IAH1 ICAM1 ICAM3 ICOS ICOSLG ID2 IDS IER3 IFI16 IFI30 IFI44 IFI44L IFI6 IFIH1 IFIT1 IFIT2 IFIT3 IFIT5 IFNAR2 IFNG IFNGR1 IFT57 IGF1R IGSF6 IKZF2 IKZF3 IL10RA IL12RB1 IL13RA1 IL17RA IL18R1 IL18RAP IL1B IL1R1 IL1R2 IL1RAP IL1RN IL2RB IL2RG IL32 IL3RA IL4R IL6R IL6ST IL7R INO80D INPP4A INPP4B INPP5D INPP5K IPCEF1 IQGAP2 IQSEC1 IRAG2 IRAK3 IRF1 IRF4 IRF8 IRF9 ISG20 ITGA4 ITGA6 ITGAL ITGAM ITGAX ITGB2 ITGB3 ITGB7 ITK ITM2B ITPKB ITPR2 ITSN2 JADE2 JAK1 JAK3 JAML JAZF1 JCHAIN JMJD1C JMY JOSD1 JUN JUNB JUND KCNA3 KCNAB2 KCNJ15 KDM2A KDM5D KDM6B KDM7A KIAA0825 KIF21B KLF12 KLF13 KLF4 KLF6 KLF7 KLHDC1 KLHDC2 KLHL2 KLHL6 KLHL9 KLRB1 KLRC3 KLRD1 KLRF1 KLRG1 KRT23 LACC1 LAIR1 LAT2 LAX1 LBH LCK LCP1 LCP2 LFNG LGALS9 LGALSL LILRA1 LILRA2 LILRA3 LILRA5 LILRB1 LILRB2 LILRB4 LIMK2 LIN7A LIPA LIPN LITAF LOC400499 LPAR6 LPCAT1 LPP LPXN LRIG1 LRP1 LRRC25 LRRC37B LRRC8C LRRFIP1 LRRK2 LSP1 LST1 LY75 LY86 LY9 LY96 LYN LYST LYZ MAFB MAFF MAL MALT1 MAML2 MAP2K3 MAP3K1 MAP3K11 MAP3K2 MAP3K3 MAP3K8 MAP4K1 MAP4K2 MAPK13 MARCKS MAST3 MBD2 MBD5 MBNL3 MBP MCOLN2 MCTP1 MCTP2 MCUB MEF2D MEFV MEGF9 METTL25 MEX3C MFNG MFSD6 MGAM MGAT4A MGAT5 MID2 MLKL MLLT3 MME MMP25 MMRN1 MNDA MOAP1 MOB3A MORC4 MPEG1 MPP7 MPZL2 MPZL3 MS4A1 MS4A6A MSL2 MSR1 MTF1 MTMR10 MTMR3 MTMR6 MTSS1 MTX3 MVP MX1 MX2 MXD1 MYCBP2 MYH9 MYO1F MYO1G MYO5A MYO9B MYOF N4BP2L1 NAA16 NAAA NABP1 NAGK NAMPT NAP1L2 NCAM1 NCF2 NCF4 NCKAP1L NCOA1 NCOA2 NDEL1 NDRG1 NEDD9 NELL2 NFIL3 NFKB1 NFKB2 NFKBIA NFKBID NFKBIE NFKBIZ NIBAN1 NIN NINJ1 NIPAL2 NKG7 NLRC4 NLRC5 NLRP12 NLRP3 NME8 NMRK1 NOD2 NOTCH2 NPC2 NR1D2 NR3C1 NR3C2 NR4A1 NR4A2 NR4A3 NRGN NT5C2 NUAK2 NXPE3 OAS1 OAS2 OAS3 OASL OCIAD2 OCLN ODF2L OGFRL1 OPTN ORM2 OSBPL11 OSER1 OSM OSTF1 OTUD1 OTULINL P2RX1 P2RX5 P2RX7 P2RY10 P2RY13 P2RY14 P2RY8 PACS1 PADI2 PADI4 PAG1 PAK1 PAM PAN3 PAPSS2 PARP11 PARP14 PARP15 PARP8 PARP9 PARVG PATJ PATL2 PBX3 PBXIP1 PCNX1 PCNX2 PCSK7 PDCD4 PDE1B PDE3B PDE4B PDE5A PDE7A PDGFD PDK3 PDP1 PECAM1 PELI1 PELI2 PER1 PFKFB3 PGAP1 PGM1 PHC3 PHF1 PHF11 PHF12 PHLDB2 PHOSPHO1 PID1 PIK3AP1 PIK3C2B PIK3CD PIK3IP1 PIK3R1 PIK3R5 PILRA PIP4P1 PITPNC1 PLA2G7 PLAAT4 PLAC8 PLAUR PLB1 PLCB1 PLCB2 PLCG2 PLCL2 PLEK PLEKHA1 PLEKHA2 PLEKHG1 PLEKHG3 PLEKHM1 PLEKHM3 PLEKHO1 PLEKHO2 PLK2 PLK3 PLXDC2 PLXNC1 PLXND1 PNRC1 PPBP PPM1A PPM1L PPP1R15A PPP1R16B PPP2R2B PPP3CA PPP3CC PRDM1 PRDM2 PREX1 PRF1 PRKACB PRKAG2 PRKCD PRKCE PRKCH PRKCQ PRMT2IP PRNP PROK2 PRRG4 PSMB8 PSMB9 PSTPIP1 PTEN PTGDR PTGER2 PTGER4 PTGS2 PTPN22 PTPN6 PTPRC PTPRE PTPRJ PTPRM PTX3 PXN PYGL PYHIN1 QPCT RAB29 RAB30 RAB37 RAB43 RAB8B RAC2 RADX RALGAPA1 RALGAPA2 RALGPS2 RAP1GAP2 RAPGEF1 RARA RASA2 RASA3 RASAL3 RASGRF2 RASGRP1 RASGRP2 RASGRP4 RASSF2 RASSF3 RASSF4 RASSF5 RBL2 RBM44 RBM47 RBMS1 RCAN3 RCBTB2 REC8 RECK REL RELB RELCH RELL1 RELT REPS2 RESF1 RETREG1 RFLNB RFTN1 RGCC RGS1 RGS18 RGS2 RHBDF2 RHOB RHOF RHOH RHOQ RHOU RIGI RILPL2 RIN2 RIN3 RIPK3 RIPOR2 RIT1 RNASE6 RNASEK RNF103 RNF122 RNF125 RNF13 RNF135 RNF144B RNF149 RNF166 RNF19A RNF19B RNF213 RNF38 RORA RPS6KA5 RRAGD RSAD2 RUNX2 RUNX3 S100A10 S100A12 S100A4 S100A8 S100A9 S100Z S1PR1 SAMD3 SAMD9 SAMD9L SAMHD1 SARAF SASH3 SATB1 SBF2 SCAPER SCIMP SCML1 SCPEP1 SCRN1 SEC14L1 SECTM1 SELL SELP SELPLG SEMA4A SEMA4D SEPTIN1 SERINC5 SERPINA1 SERPINB2 SERPINB8 SESN3 SESTD1 SETD7 SFMBT1 SFXN3 SGK1 SGSH SGTB SH2D1A SH2D1B SH2D2A SH2D3C SH3BP2 SH3KBP1 SHOC2 SIDT1 SIGLEC10 SIGLEC5 SIGLEC9 SIK1 SIPA1L1 SIRPA SIRPB1 SIRPB2 SIRPD SKAP1 SLA SLA2 SLAIN1 SLAMF1 SLAMF6 SLAMF7 SLC11A1 SLC12A6 SLC15A3 SLC15A4 SLC16A3 SLC16A6 SLC16A7 SLC22A15 SLC23A2 SLC25A26 SLC25A28 SLC31A2 SLC43A2 SLC44A1 SLC44A2 SLC46A3 SLC49A4 SLC4A4 SLC4A7 SLC7A7 SLC8A1 SLC9A7 SLC9A8 SLC9A9 SLCO3A1 SLCO4C1 SLFN11 SLFN12 SLFN12L SLFN13 SLFN5 SLPI SMAD3 SMAD7 SMCHD1 SMCR8 SNN SNRK SNRPA1 SNTB1 SOD2 SORL1 SOS2 SP100 SP110 SP140 SP140L SPARC SPATA13 SPATA31G1 SPATA6 SPI1 SPOCK2 SPOPL SPTAN1 SQOR SRGN SRSF5 SSH2 ST3GAL1 ST3GAL5 ST3GAL6 ST6GALNAC2 ST8SIA4 STAMBPL1 STAP1 STAT1 STAT4 STAT6 STEAP4 STIM2 STK10 STK17A STK17B STK38L STK39 STK4 STX11 SULF2 SULT1B1 SUN2 SUSD6 SVIL SWAP70 SYNE1 SYNE2 SYNE3 SYT11 SYTL2 SYTL3 TAB2 TACC1 TAGAP TANK TAP1 TAPBPL TAS2R43 TAS2R46 TASL TBC1D1 TBC1D10C TBC1D8 TBC1D9 TBXAS1 TCF7 TCF7L2 TCIRG1 TCP11L2 TECPR2 TENT4B TENT5A TESPA1 TET2 TFEC TGFBI TGFBR2 TGFBR3 THBS1 THEMIS THEMIS2 TIAM1 TIGAR TIGIT TIMP2 TINF2 TLE1 TLE4 TLR1 TLR2 TLR4 TLR6 TLR8 TMC8 TMCC1 TMCC3 TMEM127 TMEM140 TMEM154 TMEM176A TMEM176B TMEM243 TMEM45B TMEM71 TMEM88 TMSB10 TMX4 TNF TNFAIP2 TNFAIP3 TNFAIP6 TNFRSF10D TNFRSF14 TNFRSF1B TNFSF10 TNFSF13B TNFSF8 TNIP3 TOB1 TOM1 TOX TP53INP1 TPK1 TPM3 TRA TRAF1 TRAF5 TRANK1 TRAT1 TREM1 TRERF1 TRIB1 TRIM22 TRIM26 TRIM38 TRIM8 TRMO TSC22D3 TSHZ1 TSHZ2 TSPAN2 TSPAN33 TTC39B TTC39C TTC7A TTN TTYH3 TUBA1A TUBB1 TUT7 TXK TYROBP UBA7 UBASH3B UBL3 UBXN11 UHRF2 ULK2 ULK4 USF3 USP36 USP4 UTRN VAMP2 VAV1 VAV3 VCAN VCPKMT VIM VNN1 VNN2 VPS4B VSIG1 VSIR VSTM1 WAS WDFY4 WIPF1 WWP1 XAF1 XYLT1 YPEL2 YPEL3 YPEL5 ZAP70 ZBTB1 ZBTB18 ZBTB20 ZBTB4 ZC3H12A ZDBF2 ZDHHC18 ZDHHC20 ZEB1 ZFAND2A ZFAND4 ZFAND5 ZFP36 ZFP36L1 ZFP36L2 ZFP90 ZHX2 ZMAT1 ZNF136 ZNF141 ZNF185 ZNF331 ZNF350 ZNF362 ZNF394 ZNF407 ZNF438 ZNF44 ZNF461 ZNF484 ZNF506 ZNF516 ZNF532 ZNF540 ZNF570 ZNF682 ZNF737 ZNF827 ZNF831 ZNF91 ZNFX1 ZRANB1 ZSCAN16 ZSWIM6 ZYX ZZEF1
Column: 1471-2164-11-288-S10.XLS-Downregulated_K562-Gene_Symbol

Paper: PMC2885365 (part 1 of 2)
